Paper: PMC7513130
Source: Rummagene, which extracts columns of genes from supplementary tables. Genes are given as human symbols even where the study used another organism, and not in the table's order.

Column: entropy-20-00604.nxml--Fault_Code
Caption: labels are shown in Table 1. In the following Table 1, Table 2 and **Table 3**  Fault classes for duffing chaotic circuitF0F1F2F3F4F5F6F7F8F9F10F11F12F13F14F15F16F17
Genes (10): ATP5PF F5 F9 F11 F2 F12 F3 F7 F8 F10
